Gene lists read by software from the paper's tables and supplementary files (Rummagene). Names were converted to human gene symbols, whatever the organism studied; row order is not kept.

Genes (21): ANXA7, AR, BMP2, AHR, BIRC2, ADAM15, BIRC3, CASK, AGRN, C5, BID, AGTPBP1, CC2D1A, BDNF, CAV1, ADCYAP1R1, ATG4B, ATG7, ANXA2, A2M, BMF
Column: BSR-2026-0173_supp.pdf-0-Sex

Genes (24): FUS, GDF15, DDIT3, FBLN5, EGR1, COL4A2, FERMT2, DAB2, CXCR4, EN1, DAP3, FAS, CPEB2, FN1, EFNA3, GFRA1, FGF5, ENPP2, GATA3, F2RL1, COL4A1, DICER1, GFRA2, EFNB1
Column: BSR-2026-0173_supp.pdf-1-COL3A1

Genes (8): CD40, CHEK1, CD47, CD99, CDK1, CIAPIN1, CDKN2A, COL17A1
Column: BSR-2026-0173_supp.pdf-2-CCN2

Genes (34): NGFR, PLAU, PENK, NEXMIF, PLAGL1, NGF, PLAUR, OPN3, PIK3CA, PLEC, NEFL, PCDHGB1, PPFIA2, NCOA3, PTN, REL, NES, PARVG, PCDHGA4, PLA2G4A, MKLN1, RET, MUC4, PRKACA, MYBBP1A, NOL3, PTCH1, NPNT, PTEN, RDX, PDE6B, PTGS2, MYCN, NTRK2
Column: BSR-2026-0173_supp.pdf-4-MET

Genes (33): STX1B, SIRT5, TIMP1, ZYX, TGM2, SOD1, TRIB3, SLC1A3, VCL, SERPINI1, TGFB1, TIAM1, TIMM10B, SLC8A3, STXBP1, TMEM106B, TGFB2, SHC1, SARM1, TNC, SHC3, TLN1, SNAI2, SEMA3E, TEK, SNAP25, YWHAZ, SLC1A2, TSC1, ZNF367, TNFRSF10B, SIRT3, UBQLN2
Column: BSR-2026-0173_supp.pdf-5-RHOB

Genes (22): IKBKG, LMNA, NF1, NDRG1, MINK1, JAM3, ILK, PML, PDIA3, NID1, KIF2A, PARK7, HTT, MTOR, NEFL, PPID, MANF, LIMS1, PLEC, PHB2, MAPT, HTRA2
Column: BSR-2026-0173_supp.pdf-7-HSPB1

Genes (34): PRKACA, MINK1, ITGB1, PDIA3, LMNA, MAP4K4, PARK7, PPFIA1, PRKCA, MAPT, NID1, HTRA2, LIMS1, PML, MAPK1, ITGAV, ILK, HTT, PHB2, MAPK9, PLEC, PPID, NEFL, PRNP, MDK, NF1, MANF, ITGA1, MTOR, PRKCD, IKBKG, JAM3, NDRG1, KIF2A
Column: BSR-2026-0173_supp.pdf-7-HSPB1_1

Genes (15): TPM1, RHOA, VCL, TP53, SRC, TP73, RASA1, TSC2, RB1, ZEB1, PTK2, TLN1, UPF1, RHOB, TFDP1
Column: BSR-2026-0173_supp.pdf-8-PSME3

Genes (28): TP53, RHOA, TLN1, STXBP1, RDX, TP73, TFDP1, SIRT5, UBQLN2, RASA1, TSC2, YWHAZ, SNCA, RHOB, UPF1, TNFRSF10B, ZEB1, TMEM106B, SOD1, PTPN6, SRC, PTK2, TPM1, TIMM10B, TARDBP, VCL, SORBS1, RB1
Column: BSR-2026-0173_supp.pdf-8-PSME3_1

Paper: PMC13591246
